Paper: PMC8217501
Gene lists read by software from the paper's tables and supplementary files (Rummagene). Names were converted to human gene symbols, whatever the organism studied; row order is not kept.

Column: 41467_2021_23510_MOESM8_ESM.xlsx-Supplementary_Dataset_5d-Unnamed_2
Caption: DNA methylomes from pha and aha blastocysts with those of control, ICSI-derived blastocysts, identified 8**5**  Supplementary Data 5
Genes (33): MBD1, JARID2, EZH2, GATA4, POU5F1, PHF19, SUPT5H, KDM2A, TAF3, SUZ12, TBP, SIN3A, E2F1, CTR9, SETDB1, ZNF445, MTF2, TET1, NANOG, ZFX, SOX2, CDK8, YY1, AFF4, KDM4C, RNF2, KDM2B, TBX3, BRD4, WDR5, CBX7, MYC, KDM4B
